Paper: PMC12005351
Source: Rummagene, which extracts columns of genes from supplementary tables. Genes are given as human symbols even where the study used another organism, and not in the table's order.

Column: mmc1.xlsx-40B-N_DAPs-Gene_Name
Genes (173): NOP58, CERS4, YTHDC1, SLC44A5, CDK10, YEATS2, POLN, HSD17B12, KRT10, ME3, SLC25A1, P3H2, NPRL3, TASOR, DHX30, LARP7, PLEKHA3, RPL13, IGSF3, CTCF, CD14, RPL34, APOOL, ANXA8L1, CYP2U1, INSIG2, RPL15, BOK, RPL36, ENPEP, AR, IPO13, KRT13, BMPR1A, RPL7A, HBE1, RPL14, AADAC, COL20A1, VCAN, RPL21, BAIAP2L1, CBLB, CDK2, TGM4, SUGP2, FOXP2, INPP5K, DCT, CA5A, RPL36A, DEK, P2RX7, OSTC, MIDEAS, MED21, LIPE, IL18RAP, MYO5A, PDCD2L, ECM2, DACT1, SYP, NES, EOGT, RPL10A, FBXO42, RPS8, KRT5, SELENOS, RPL19, NLGN3, FKBP11, CISD2, HBB, TRRAP, RPL18A, FBXL20, HSPA4, RSRC1, PARD6B, ZFX, SRPRA, TMEM214, AP3D1, SMCR8, TYRP1, EPB41L3, ENO2, CGREF1, MTCH2, INKA2, RPS2, PES1, RNF41, DENND2A, G6PC3, EP400, RPL35, PKD1, UTP23, ACAD11, H1-0, RSL1D1, SURF2, MRM2, MAP7D1, POGLUT3, CD74, UGCG, SFN, CHCHD7, ZNF512, YIPF6, LAS1L, PHC1, TMEM177, RPL7, TMEM67, RPL9, CSMD2, TMBIM6, PRXL2A, EPB41, VKORC1, OSBPL5, TNNT3, FOXG1, RPL27A, MARVELD1, UPF2, EPB42, CLIP4, SEC62, RRP1B, CAMKMT, CENPA, RPL24, HMGA1, PEX1, RPL32, GSTA3, MYBBP1A, CMTM3, PDE4D, SMG6, GUF1, INTS5, NLRP3, GDA, RPS6, PON1, GPNMB, DKC1, ELOA, IMP3, ABHD13, MACROH2A1, ARL6IP1, OSBPL8, KRT17, RHOJ, TUBB1, ERG28, NOL9, RPL10, ENOX2, SLC4A1, DHRS3, RPL8, GET1, TAF1, SUN2

Column: mmc1.xlsx-120B-N_DAPs-Gene_Name
Genes (209): LDB2, KRT3, RAB7B, FTH1, CSF1R, ALG14, JUN, LGALS8, KDELR3, GPALPP1, SOD3, CLSPN, GLA, CARNMT1, MAFK, TDRD3, ATP6V0C, SENP8, VIL1, RBMXL3, PRPF38B, TCN2, RAE1, UTP18, EHD4, NHSL1, RUNX1T1, MAST4, SRCIN1, SDC4, PSD3, PANX1, ALG8, COL9A3, NEIL1, RBFOX2, ENAH, PAMR1, SLU7, SEPTIN5, TSPAN4, PLXNA4, THRA, CREG1, C1QTNF6, MRTFB, C1orf198, ACAA1, TRMT61A, LMNB1, C8G, RBM8A, MDN1, CDK18, DDX52, PRICKLE2, PRCC, MAP7D3, RBBP6, POP1, KLHL27, NMT1, CDK12, A2ML1, SVIL, RERE, LYSMD3, ZCCHC24, NR2F2, HOXA6, RIOK3, NCOA5, ARFGAP2, CCDC50, PRPF40A, SRSF2, C7, WFS1, TIA1, PDP2, NFATC2, UBAP2L, TCIRG1, SPINK7, MARF1, NHP2, DERL3, SON, ZFP36L2, RWDD3, CTSA, SEPTIN6, NRK, DACT1, GNG10, BCL9L, SLC12A7, TRIP4, DERL1, ATF1, P3H3, CDK14, TENM1, ZC3H4, EDC3, PISD, OTUD4, SNX14, FAM177A1, PARVG, PRKD3, MRPL15, CPE, LIMS1, DCLK2, ZMIZ1, GNE, TCF20, MRTFA, NID2, UBE2G2, LIMCH1, ZFHX4, WDR11, CSF1, HDGFL2, KIF6, MED13, FGD4, PRP4K, CAMKK1, TAF15, PLXDC2, POMT1, DDX21, ARAP3, PM20D1, CASKIN1, HEXIM1, NBEAL1, KCTD10, GPM6B, MASP1, EIF1B, SCP2, IL6ST, SKI, DCP1B, RAB20, CPEB4, VEZF1, TSPAN3, GALNT15, BLTP3B, NFKBIA, CPN2, NFATC3, ATP1A3, DHCR7, NEXN, STK11, ORMDL3, SPON2, PRRC2B, ARID4A, CYP51A1, RNF175, PPIG, CYB561A3, SRSF6, MGLL, DHX8, GSN, COL1A1, LEO1, TAF8, AKAP11, PTCHD3, BCL2, SLC16A12, PML, VNN2, MST1, FABP9, FUBP3, BCAR1, TOE1, IDI2, ZBTB20, DHRS3, C22orf39, TXNRD2, BCAS1, CLCN6, PDXDC1, YLPM1, SLAIN2, YTHDF1, TANK, NUP160, ATP8B4, PUS10, GMEB2, TCF7L2, NDST1, LSS, PDRG1, UBAP2, CR1

Column: mmc1.xlsx-120-40B_DAPs-Gene_Name
Genes (219): CDH5, CTSG, FNDC1, LRRFIP1, RNASET2, THBS2, STK10, C1QC, RHBDF1, SLC4A1, PRKAR2B, ENOX2, RAMAC, NPM3, OPA1, LMNB2, DAAM1, CHSY1, BIRC2, LIPA, HSPA2, MUL1, VANGL1, LMNB1, TUBB1, TSPO2, ALG10, SPPL3, CDK2, CCN5, CRCP, SELENOT, TUBA3E, TOMM5, YBX3, GGT5, RNF41, LMO7, RAD54L2, PDCD4, CEP104, TWSG1, PSTPIP1, PML, YIPF6, MED13, CD244, INTS15, THBS1, KBTBD11, IGF2BP3, PURG, PAMR1, GLB1, LPAR1, PAXX, C22orf39, FHL2, FBXL4, INPP5F, NUP160, CHST6, SEPTIN6, MRPL42, MAP2, ABCC3, COL4A2, SYK, SYNPO, EGLN1, ARID3A, P2RX4, PECAM1, PDIA5, NEXN, MCC, RCC2, CBLL1, TPM1, NSMCE3, UTP3, MAVS, LRRC45, CMC1, POSTN, HPSE, ELMO3, MYO1F, IRF3, NFU1, MAD2L1, ITIH2, GFOD2, CNST, MID1, IL6ST, GXYLT1, CPM, RUNX1T1, TPST1, KERA, DMBT1, HEG1, C1QA, CTSV, ATP2B2, PCMTD2, HAPLN1, CNRIP1, IGF2BP2, SLC44A5, KRT10, IQGAP2, CD74, NCBP1, GBP1, TAP2, TACC2, MTCL1, GALNT15, MBOAT1, EPB41L3, SMIM20, COL8A2, PPIL4, ECH1, ASB1, SPINT1, TAP1, P2RX7, CTSA, PES1, RFTN1, IFI30, RPL22L1, PDE6D, MX1, FADS2, MAP1LC3B, SENP7, SNCG, HBE1, HEXB, MRPL2, CTSZ, ESS2, PCM1, CLNS1A, PSMD1, H1-0, MAOA, CAMK4, SEMA7A, MPEG1, DDR1, DNAJC9, LRRC17, ANPEP, ABHD4, KCTD12, LYRM7, PLTP, ATM, MZT1, ABCA1, RAB35, PARP9, POLD2, STING1, ITGAD, CD40, HSPA4, MOV10, DTX3L, SRPX, HSP90AB1, LTBP2, GIMAP6, PTP4A2, ABHD12B, TMEM177, PCOLCE2, NOP14, RPA1, MOB3C, TRMT5, ARL15, NRP1, PALMD, GTF2A2, NRK, HMGB2, DMAC2L, CPT1A, CGREF1, IPO13, SUPT20H, POU2F1, PLXDC2, BCL2L13, TMEM106B, SLC16A12, TF, CAMKK1, PLIN2, GNG2, ASS1, CASP3, PLA2R1, FABP5, COL15A1, TMED2, MATN4, NDUFA9, ITGB2, TMOD2, FGFR1OP2, PPM1M, VRK1

Column: mmc1.xlsx-120N-RCBSC_DAPs-Gene_Name
Genes (2360): KANK4, NCKIPSD, TBL1XR1, HTT, PPP4R3A, UTP6, PDGFRL, TAF4, HAT1, LVRN, CPSF3, RPL12, LAP3, TMED7, CREB1, ACTR3, ACBD3, GPM6B, TUBB2A, DKC1, CLIP2, ANO10, AAAS, TTC21B, EWSR1, SLC7A6, PSD3, SEC24D, PDIA6, SELENOF, ALG2, LTBP1, STAMBP, LLGL1, RWDD3, PM20D1, RNF2, MED19, DDX47, KLHL40, HOMER1, ELAVL1, NPM1, SRSF7, PALM, CD14, GCC2, VTI1A, LGALS8, HMG20A, ANK2, VPS11, HDAC3, CYP2U1, PIGS, DDX42, CA5A, SREK1, VPS35L, ATP6V1H, MAP4, FAM171A1, RAB23, TRIM3, DHODH, NELFA, SBK2, ZC3H18, MGLL, SYNJ2, ERMP1, HDAC2, NT5C1A, MYO6, NEDD4, CPSF2, GLB1, TCAP, HNRNPR, EZR, SLC12A4, TAOK1, PDE4DIP, FAM3C, AMY1A, COMMD5, DSTYK, SNX9, STT3A, UFSP2, REM1, INTS11, MAOA, GPCPD1, TPM3, TRA2B, ADPGK, COG5, NAPG, LMOD1, ABCA8, VPS16, FILIP1L, ISYNA1, ITGAV, PARVA, CTBP2, SEL1L, FKBP15, GATD1, MYL9, MARCKSL1, SLC33A1, TAP1, CTR9, ALG11, NIP7, CCDC134, RACK1, RAE1, INTS2, PTPN23, IMPDH2, CAPN6, COL6A2, UVRAG, SSH3, ERP29, TTC7B, EXOC7, HNRNPA2B1, ANXA2, GPX1, BLTP2, CSF1R, DHCR7, KCTD5, DSTN, SPTLC2, POFUT2, SBF2, TRAPPC9, RASA4B, HDGFL3, ILF2, WIZ, VSNL1, CDC73, NKIRAS2, DHRSX, S100A6, DIS3, AP3S1, NCK1, WDR82, NFKB1, SH3PXD2B, EDC3, RAP1B, WASHC1, LSAMP, MINDY2, TP53BP2, USP40, WDR37, RPL11, HABP2, PRPF8, AKT1, SLC1A4, KLHL31, WDR35, COMMD4, KLC1, ROCK1, TCOF1, JUN, TMTC3, FNDC3B, NUP107, MORF4L2, BBS5, P3H1, RPS27, TNMD, ENG, NGFR, SPTLC1, NECAP1, PTEN, GALNS, CAPN3, SLC25A22, CLTB, AFG2B, SMPX, FBLN1, ACLY, UTP18, PLOD1, UBXN7, HEBP2, APP, ACTG1, SH3D19, NOL11, PXN, AVL9, UCK1, SPTBN1, METTL3, TCF12, KHSRP, TOLLIP, EED, TNPO3, ARID2, TM7SF3, LAMA4, SNRPD3, AMPD2, DCTN4, TBL2, RAMAC, BECN1, ALDH18A1, MYL12A, DPAGT1, DVL2, MAN1A1, TOGARAM1, RBMXL3, YIPF4, MAPDA, RAB14, DGKZ, PIK3C3, FKBP14, NUP50, NIBAN2, PDZD2, DUSP26, IPO8, PHC2, HYOU1, LRRC20, PRKN, TP53BP1, SPATS2, SPEN, SUMF1, DCUN1D3, GOLGA7, SMC5, AR, RALB, TPR, CIZ1, FAM120B, SCPEP1, CHDH, MEGF10, ITIH5, FNBP4, FER, MPDZ, JAK2, PIP4K2B, PYGL, SEC24C, LRP1, DIAPH2, C17orf75, NUFIP2, MIOS, GNB4, SCFD2, HAPLN1, DMAP1, SELENOK, ACP2, RPA1, GFER, LOX, KPNA4, SPG21, TJAP1, LRP1B, PRKD1, JAM3, PDIA3, TOMM20, NIBAN1, COL8A2, PCDHGC5, PPP1R9A, CBX3, NRAS, NRP1, EGFL7, GABARAPL1, DYM, ANP32E, SARAF, SELENOM, CTNNBL1, MYD88, ADAMTS2, PPP1R21, C1QB, PML, TSPAN4, ANXA5, CYRIA, COL5A1, MYBPH, PAICS, AKAP11, ATP2C1, BASP1, ZC3H14, ADO, TMX2, LCMT2, ATXN1L, PARD6B, PTPRD, TEX264, ELMOD2, WDFY1, FCHSD2, POLR2E, SLC25A13, ATP6V0A2, SRP19, SELENOT, RBM10, ADNP, SCYL2, CTDP1, CSNK1E, ROR2, XPO1, AP2S1, STAT2, COL3A1, RABGAP1, SCYL1, ERC2, MBD2, NSUN5, MOSPD2, SPAG1, PPFIBP1, HNRNPAB, KDSR, VASP, C2, UNC119B, MYCBP, ARHGAP1, SMURF2, LRRC40, DNAJB5, RAB21, YWHAB, LAMA3, QSOX2, USP2, MST1, FRMD6, HACL2, PGR, MRAS, SDF2L1, PID1, PUM1, SRM, ARFGAP3, ABHD12, CDK5RAP3, ERO1A, BEND5, MFGE8, PTPMT1, RRP1B, OARD1, STXBP3, RBPMS2, UHRF2, NOC4L, FGFRL1, P3H4, CHMP1B, R3HCC1, TM9SF2, EPN2, CCDC174, ACTR10, LRWD1, CFH, PSME3, RBBP7, SDK1, DEF6, RXRA, SCAMP2, SRP9, MYDGF, CDC42EP1, WDR11, AKAP8, LBP, COL16A1, SRGAP2, VAC14, IFIH1, NFATC1, DMXL1, POGLUT2, RANBP1, SFSWAP, TSC2, MLEC, SF3A1, SUMF2, ATP1A1, RAB35, ABCF2, PRSS35, DNAJB11, AGRN, GORASP1, YES1, DEPDC5, PHF3, ANTKMT, HCFC2, PWP2, PLCG2, B3GLCT, GLS2, COG6, TMTC4, CSNK1G1, CDH2, HNRNPM, STARD13, COG1, TENM4, MCL1, INF2, FNDC3A, VPS35, NRP2, SRRM1, UGGT2, PAFAH1B2, IDI2, TBX15, RPLP1, SMARCE1, USP8, DENND5A, KIF1B, LAS1L, NLRX1, NHERF2, CDC26, NAGA, GPATCH11, NXF1, BLTP3B, RTF1, FEZ2, ARPC5, SPON1, VPS45, HEATR1, FSD1L, HSDL2, REEP5, ANKFY1, GSTT1, TUBGCP3, LIMS1, PRPF19, YEATS2, ANGPTL2, COQ4, FLOT2, XRCC5, KBTBD11, EXOC5, BORCS5, BLOC1S4, RAB2A, MMAB, RNF20, COG4, PAK5, RRBP1, AGO1, C4A, RPS3, AP3D1, P4HB, MASP1, SCP2, CROT, SRSF3, RPLP2, MED23, RIN3, WASHC5, TRIM54, RABIF, NDEL1, PTPN9, APLF, DENND10, GRB2, PLOD2, SGCE, IRF2BP2, CDH11, RIT1, CDH8, NIT2, GNG10, BCAS1, HMGN5, MICALL2, ATP6V1A, C1GALT1, AEBP1, CCN5, SLC16A10, ITM2A, TPM4, PI4K2A, YTHDF1, MTMR2, FBLN5, NFATC2, ITGA1, SF3B3, STXBP5, PHF5A, RAB31, ENOPH1, C8A, EPHB2, SBF1, NHP2, MCFD2, SEPTIN5, MAGOH, SYNCRIP, RUVBL1, MYBBP1A, PTK7, UBA7, ELF2, RALBP1, CNPY2, PIP5K1A, RPL31, OGN, CNOT10, VMP1, TNRC6C, LUC7L2, YIPF1, CYFIP2, EXT2, SNRPA1, AMDHD2, ATG13, SERPINE2, PPIG, DBN1, CDK5RAP2, DYNLT3, NEO1, PRRC1, ITPR1, PGM5, VTI1B, DDX39B, COL6A1, EHBP1, ERP44, PLD3, S100A12, LMAN2, HSPG2, COL6A3, TSC1, ALOX5, TBC1D23, SCLY, WDR12, CAMK2D, FHL2, ACOT7, DEGS1, ATP1B4, PNN, ABR, LMAN1L, LUM, WNK2, BRCC3, GUSB, FMOD, REPS1, ABCD3, LIPA, SUOX, MCRIP1, EIF4EBP3, BABAM2, GLG1, AHNAK2, EEF1A1, PAIP1, GFOD2, PLXNB2, GPR107, NPHP3, ZNF830, RAB7A, SNX7, CD99, CLCC1, MYO1C, UNC45B, DDX18, CAMK1, SMARCA2, AFG2A, PAFAH1B1, LTBP2, EXOSC10, INPP5A, EMILIN2, RBSN, FARP2, RPS6KA5, MB21D2, ARHGEF11, PRODH, PXDC1, WNK1, PAK4, RAB6A, GEMIN2, PPIB, TGFB2, NUP37, EYA4, VPS18, CARNS1, CDC42BPB, ERLEC1, UACA, RNF185, CDC23, ACSBG2, TRAPPC13, RPS15, PDGFRB, WDR47, SNRPF, SF3A2, ABAT, FKBP10, PDZD11, RECK, BPNT2, PDE8A, TOR1AIP1, CHRD, UBE2J1, ENTPD5, RABL6, PACSIN2, AFP, SON, PHAX, SRSF11, VPS51, EBF3, MAST4, PTPN13, EEF2, AMPD3, ZCCHC8, CTSG, OSTC, LOXL2, P4HA1, ERC1, CHD4, GALE, SRSF2, TACC3, THRAP3, UNK, GEMIN5, TRMT61A, NUDT21, F2, ALYREF, APPL2, RINT1, SLC25A1, TMA16, PI4KA, DHRS3, HNRNPK, CTTN, SNX14, LMOD3, PSME3IP1, TBC1D22A, DARS2, ALCAM, RBM22, WDR4, MACF1, CMC2, AIDA, ARHGAP24, EPB41, XPOT, TBX3, STK31, BGN, POM121C, MCEE, FAIM, NUP153, MRC2, GLT8D2, NMT2, ODF2, CD40, RABGAP1L, YAP1, TMEM33, PALM2AKAP2, ODR4, CNOT7, GNG12, RBPJ, PIK3C2A, CENPE, POFUT1, UBA5, BAP1, ROCK2, COL5A2, NBEAL1, GXYLT2, TUBGCP6, OLFM1, STX18, CA9, CPSF7, AK4, ILK, RPLP0, GOLGA2, RBM12, TBC1D24, MIA3, ARL1, CRLF3, TXNDC12, ALDH3A2, SENP8, NDUFB4, ITGA3, SELENOS, VPS13C, NBAS, NOTCH2, AP3M1, POLR2L, LMCD1, CTIF, KIDINS220, SMCHD1, RO60, RAB22A, NAGLU, CNOT11, B9D1, SETD7, LSM12, AGO3, NUP85, AP1M1, SPTAN1, TMEM106B, WDR44, SRCIN1, ZC2HC1A, TCF7L2, PCDH19, COPB2, PDCD10, YIF1B, LYZ, MVP, DST, DLG1, PLG, PLXNA1, MAP1S, PDCL, SMURF1, PLBD1, CPD, EML3, DLG3, CNOT2, ZYX, FGFR1OP2, BUB3, LAMP2, RADX, SLC12A9, SEC22B, VEZF1, CASK, ARHGEF6, POLR2C, HRAS, SLC30A6, TAF15, CAPNS2, YWHAZ, ACAD11, ARID1A, SNX30, RAB5C, UGGT1, PPP1CC, EPS15, SNAP23, NONO, EXOC2, ERO1B, WFS1, KIF3A, LPCAT3, RAP1A, PUF60, NPTN, SNRPB2, DNAJA4, ITGB5, SLC25A5, EMILIN1, FAS, SYDE1, B2M, PAMR1, ITSN1, LIN7C, JAM2, MED22, PTPRA, FHIP2A, POLG2, SEPTIN6, TMPO, ANK1, CARHSP1, CYB5B, DCTN1, EEA1, VAMP3, SNW1, TALDO1, SCARB2, ANKRD46, PHOSPHO1, LPCAT1, PKLR, ADRM1, SMDT1, SERBP1, ALDOC, OSBPL9, DNMBP, RANBP3, ARHGEF4, FOXK1, SMARCB1, BCAR1, APMAP, SMTNL2, INTS4, NIPSNAP1, PHEX, EXOSC7, HSDL1, SFXN1, SDE2, GALNT16, ERGIC3, PLAC9, SMARCA1, RAB3GAP2, ARL8B, CD63, RAB11FIP3, ANKLE2, PFKL, FKBP9, GNAQ, P4HA2, ARL5A, SOD3, SZT2, CHD1L, MMP9, KATNAL1, APOB, DNAJC1, PTCHD3, CUX1, MYOZ2, RBM23, ABCA1, GRK2, DUS3L, GGT5, KIF2A, PPP1R8, EVL, SF3B5, DPYSL2, EXOC8, PPIP5K2, MPPE1, COMMD9, PRELP, VKORC1, TBC1D2B, TXLNA, HNRNPH3, KIF5C, PARP9, SNX4, WASHC2C, PCYOX1, COMMD10, ARMC1, KCTD12, CSTF2, PCBD1, SKIC3, OLFML1, ASPH, ABL1, C5, GOLGA1, KCNAB2, DMGDH, HIVEP2, MED24, COPG2, GOLGB1, TUBG1, ERGIC2, COPG1, CALR, TNS3, SEC24A, BOC, CSTF1, SYNC, SLC16A12, DIP2C, GPC1, AFDN, LMNA, WASHC3, UFL1, SERPINF1, TSNAX, ACTL6A, EXOC4, PDIA4, CALR3, ADAM17, PEAK1, MRE11, RHOT2, SFXN3, IFT81, BORCS8, SCFD1, ADGRG6, VPS53, SEPTIN2, CCN2, SMC1A, CDC5L, PPP4R4, ZEB1, SEC13, DDOST, SPART, LRRC15, MGA, B4GALT7, EPB41L3, CLTA, DERL1, CRNKL1, RAVER2, ACTR2, PRKAA1, RFTN1, MTHFD1, ATG7, CCDC12, MTDH, COX7A2, PLEKHG4, DNAJC9, SURF4, CSRP3, ADAR, TM9SF3, DIP2A, BORCS6, F11R, RAB27A, WASHC4, POLR1C, RAB18, HDGFL2, SNX8, NCKAP1, BRD4, LDB3, UTP14A, LMNB1, C2CD5, CREBBP, RAB32, MAP1B, SLC25A39, TBC1D10A, CDH5, ESYT2, PIGO, ASAH1, RBBP4, NEDD1, PPP1R14C, CDH1, HEXA, PAPSS1, FEN1, ATG12, CAMK2A, PIP4K2A, TPRG1L, MGAT2, TSPO, COPZ1, TGFBI, SLC4A10, SPTBN2, SWAP70, IPO11, HEXB, TGFB1, C1QA, TRAPPC11, ITGA9, RAB4A, IST1, GNA11, NUDT4, LASP1, ANAPC1, STK25, TUBB3, HYCC1, RFC5, ZFX, SEPTIN8, STK3, EVI5, CAP2, SUPT5H, RAB11FIP5, TMEM87B, UBXN4, RPSA, PIP5K1B, ASCC1, TAF10, GPC4, EMP2, NUP88, GABPA, PCK2, CD2AP, IFT27, CPE, HEPH, WAPL, AHCTF1, RRP9, GSN, MEF2D, RRAGC, TXLNB, PKD2, INTS9, MXRA7, PKIG, RFX2, RELCH, PWP1, POLR2F, SAR1A, GOLGA3, HMOX2, RRP7A, GGT7, LMAN2L, PPP6C, GAS7, ZMAT2, YKT6, RAB43, LRBA, COL4A1, TPST1, VPS50, AGAP1, CNTFR, RAB11FIP2, EPB41L2, DDX17, CYFIP1, TRAPPC2L, ACOX1, MANF, PXK, MYH10, COL1A1, GNAI2, INTS3, MAP1LC3A, TGOLN2, PPP6R3, HAS3, NFYC, C1orf21, CORO1B, DLC1, MIB2, TMEM223, HDAC7, COG7, UAP1, SNRPD2, PGRMC2, AP2A2, SORD, USP48, ACACA, NFATC3, NHLRC2, CNBP, IGF2R, TSPAN6, STX8, IER3IP1, DNAJC3, OTUD7B, CLEC3B, KANK1, PPIL2, LCLAT1, CWC15, KATNB1, TTC3, SIN3A, NOP2, BET1, TNFAIP8, RPRD1B, AARSD1, HOXA6, ATP6V0C, SLC31A1, TMBIM6, CBX1, ERG, SPON2, ERBB2, GOLPH3, RABL3, GAR1, PRPF6, RIPK2, ANXA7, VCAN, MCOLN2, GALNT2, UEVLD, CFAP418, GIMAP6, TKTL1, ZC3HC1, RAB30, AKAP9, SLC4A2, PYCR1, NCOR2, PROB1, TNS1, IL16, BCR, PLCG1, CD99L2, AGBL1, POFUT4, PTBP1, YWHAQ, OSBPL10, PRNP, PPFIA1, ATL1, RHOJ, LARP7, ITGBL1, RPS6KB2, AP2B1, SYNPO2L, USP54, PASK, ARSH, SLC38A10, FKBP8, PFKP, RHOC, TYRP1, GMDS, LARGE2, VPS26C, TIMP2, CEBPZ, GOLIM4, FANCD2, ADD1, NEU3, INTS13, OMP, ARSB, ARB2A, RBM26, FRYL, CAP1, CPNE3, ARF4, CAMLG, PALS1, ROBO1, SYNGR1, ARHGEF12, NOTCH1, COPE, OLFML2B, NECAP2, SCAMP3, TFG, LAMP1, DPM1, CAMSAP2, SART3, TOR1AIP2, LOXL3, INTS8, ANKRD40, ACAP2, A4GALT, UBA2, DAZAP1, ISY1, HNRNPA1, RAD50, CALHM5, SSRP1, NSF, HEATR5B, DGKA, MMP2, TMEM129, ITGB4, AP1B1, VPS41, EGLN1, CSTB, ACOT9, SRPX2, KIF13B, BRD1, BCAS2, RRAS, TLCD1, BOD1L1, SLCO2B1, IL6ST, TTC17, CCDC90B, PTDSS1, CCAR1, NUP160, TRIM25, VWF, AQR, SAE1, PAPLN, DENND6A, GTF2F2, PRPF38B, SRSF1, XPO5, PRKAB1, ARL15, ANKRD1, PKD1, SH3BGRL3, CYB5R2, MTMR12, SRPK2, AAK1, RPA3, CDON, SUFU, TMEM209, PHKA2, FAF2, GBE1, APOH, ATP6AP2, PDCD6, RRP15, NUP214, CHCHD2, PTPN2, TADA1, CD44, CMKLR1, CRYZL1, GBF1, MAP1LC3B, AP2M1, SMAD5, TUBGCP5, MTMR14, TMUB1, BATF, IRAK2, PLCD1, TCN2, CNOT1, RNF213, CTSK, CAD, BLOC1S2, ATP1B3, HIC1, TWF1, GNPDA1, DTD2, MAGI1, DNAJC10, SERPINH1, DNM3, PTPRG, USE1, PEAR1, PIP4K2C, MAN1B1, CAMK4, EIF4E3, SYNGR2, RBBP5, ABCD4, PDE6D, DPP7, GULP1, ATP6V0A1, FZD2, PLEKHA6, NPC1, PTK2, DCHS1, CCDC50, BBS4, RPRD1A, RBBP6, AOC3, RPL38, TPM2, ZBTB20, LRRC75A, CBS, THOC7, MAN2C1, ZRANB2, USP24, SNRPB, PDIA5, CNOT12, CD47, MGST3, PTBP2, EPS15L1, PHLDB2, FAR1, STAB1, PSAP, CILP, WASL, INTS14, SDF4, ADAP1, GPC2, MIER1, PDS5A, RSU1, HSD17B4, CNPY3, ATP8B4, ANKRD44, CCDC171, MARK1, RBM3, U2SURP, VIRMA, SPRYD7, ANPEP, SH3GL3, PPP4R1, SAFB2, MAPRE2, BCL7B, NCLN, CORO1C, BNIP1, THY1, SLC9A6, IMPA2, ACAA2, FZD1, STAT3, MED16, DBNL, EXOC3, WDR59, GALNT1, NUDCD1, SKIC2, SLC27A4, MSH2, EFTUD2, MUC6, PDLIM7, ENAH, ITIH2, AP1G1, SHC1, PRDX4, SNRPD1, ZNRD2, GABARAPL2, HDLBP, LUZP1, SNRNP40, PTPN12, NUP188, SMPD4, RPS16, HSPA5, SACM1L, ACTR1A, ACSL4, OSBPL5, CDK11B, TMED2, ABRAXAS2, GTPBP4, GNG2, SYAP1, MYOT, POMT1, PSPC1, SAAL1, PDXDC1, PPP1R12B, CSRP1, CMYA5, HSD17B7, HNRNPC, TRIP4, PAPOLB, ATP6V0D1, MTMR1, EXOSC5, DENND4C, ZFR2, CACNA2D2, DNAJB1, MCF2L2, TRIM47, MAD2L1, IK, CPXM1, RNF13, ANG, CREG1, LAMTOR1, RALA, EXTL2, TRAPPC8, CELF2, DCTN6, DPY30, MAPK3, TYW2, PAPSS2, THBS2, COMMD6, DCAF6, CHMP6, MED10, ATRX, CDC40, CNNM4, GIPC1, CCDC102A, IGFN1, RBM17, MBP, POMGNT1, CCDC22, LMNB2, WDR26, NUP133, HACD3, MGRN1, TMEM258, DPP4, C1S, TCIRG1, GNB1, TARDBP, MPEG1, SDC4, INIP, EIF3M, TAF1, VTN, DCTN2, CYP51A1, CFD, NUP54, RNF146, SEC23A, GNAO1, ACTR8, SLC35E1, RAP2A, ATP6V1B2, TMEM59, NELFCD, NALCN, COPA, ANKMY2, NOP16, TWSG1, PPOX, ITGA4, ILF3, SEPTIN7, TMEM201, CAVIN3, FBXL8, CLN5, CPEB4, HSPB9, NUCB2, COMP, FCHSD1, ENPP1, CYP20A1, SEC11A, SRP68, VPS29, LPAR1, RALGAPB, GMPPA, HECW2, SMTNL1, CD276, GLT8D1, SNRNP200, SMAP1, CHMP1A, GHRHR, VCL, ATP6V1E1, UCKL1, PEX14, HSPA4L, M6PR, MAP2, STXBP1, FMNL2, SRBD1, NF1, RPS13, ARPC1B, PTPN11, IGFALS, EFEMP1, UPF2, CERS2, LIMA1, PGD, MZT2B, SORBS2, MEIS1, PLXDC1, HEXIM1, CGREF1, NME3, DPT, MAN2B2, MAGT1, PDCD2, EIF5A2, DAB2, XIRP1, ZMYND8, SEPTIN11, PCBD2, ANO5, TPP1, MDN1, DHX15, SVIL, ACTN1, COMMD2, CD59, MYEF2, HSP90B1, GOLGA5, SEC61A1, MMRN1, LRPAP1, MCUB, VPS26B, DNAH9, WLS, HEG1, PFKFB4, GINM1, ABI2, C1orf198, PAF1, SH3GL1, RPL22L1, CD109, TMED10, VPS39, TICRR, PTRH2, PDE4B, ARCN1, C10orf71, MAN2A1, UBAC2, DOCK11, DOCK8, FERMT2, TMEM38B, PCOLCE2, CTTNBP2, YBX3, VPS26A, SSPN, ALG12, DOK1, MAOB, PCDH18, CANT1, RBFOX2, GPX7, CCDC93, TIA1, PIKFYVE, SLC35B2, PABPC1, DOCK7, PRKCQ, RAB29, GOPC, NUP155, CSTF3, PTPRE, INSR, TBC1D9B, S100A10, KIRREL1, PSAT1, SMU1, FGB, RPS10, MVD, IRF6, ICOSLG, UAP1L1, RPL30, GPALPP1, DIP2B, KRR1, FAM135A, ZMPSTE24, ECM2, APLP2, SNAP91, INPP5K, RBM12B, RARRES2, PARD3B, STK26, TRIM28, MON2, ITGB1, PIGU, LAMTOR3, HNRNPH1, TBL3, STRIP2, SNRPE, PLBD2, IQSEC1, ASCC2, STX2, RIOX1, P3H3, UTRN, RNGTT, MTCL2, NEBL, ARPC1A, CYB5A, ARPC4, GEM, GDAP2, ITIH3, CMC1, CNEP1R1, PARD3, DBR1, HIP1, C5orf15, SMPD1, KDELR3, L3HYPDH, SQOR, PPP1R12A, ZNF207, CDK18, ATP2B4, LONP2, CTBP1, MPHOSPH8, ATP6AP1, COMMD7, LRG1, RPS7, FGL2, KIF5B, DYNC1LI1, LY86, TIMP4, ZFYVE16, FGD4, FADS2, FOXJ3, EIF4A3, FAM91A1, CAPG, ERGIC1, SESTD1, AIFM2, SSB, ITPR2, DDX46, MAP4K3, ACTN4, INTS12, WDR18, COL4A4, TEAD1, CHCHD6, HGS, KDM1A, PIK3R2, ESYT1, FAM185A, HDAC1, MTHFD2L, CTSB, SELP, SEC16A, RNF123, COMMD3, PLA2R1, AKAP10, LDAH, GRID2IP, GNS, TMEM131, SEC23IP, MOB1A, LAMTOR2, CTNNA2, TRIM23, LRRC17, TMEM263, WDR48, IDS, CRISPLD2, JPH1, TBK1, MYO1D, ARFIP1, BAG3, CNOT9, ATF1, TNS2, DAD1, P4HTM, NT5C1B, TMOD3, BCL9L, EML4, RBM25, TFCP2, PTMS, PGRMC1, ANKS3, RAB1B, CLASP2, LGMN, FBLN7, ECPAS, CDS2, IDH3B, CETN1, TBL1X, GPNMB, KTN1, EHHADH, RICTOR, TTC7A, EGFR, ANGPTL5, WDR81, GNA13, SMTN, PA2G4, STX12, PIK3CA, ANKRD13A, RDH16, SERPINA10, RNMT, CLIC4, ARID1B, CYBC1, PECAM1, ARFIP2, CTSA, POGLUT3, MED4, EPB41L1, SRP54, CASP6, USP34, SCARF2, SUPT4H1, TMEM260, DCP1A, TMX3, NUP93, SPCS3, CCDC88A, TUBA3E, GAA, PRCC, AP3B1, VWA1, KHDRBS1, PLN, ATP6V1G1, RHBDF1, PPFIBP2, CRYBB3, EMC2, SNX18, BTD, DDX5, MAPK14, TACC1, NTN1, GFPT1, SFPQ, ADD3, ANXA11, FBXO30, EML5, PGGHG, TMTC1, PTPRS, ARL8A, RAB34, NEB, LUC7L, PDE4C, PTGS1, CLMP, HECTD4, GOSR2, NCALD, PRICKLE2, C1R, RARS1, SMC3, TRIM63, TRAPPC4, DNAJC13, ITGAD, PTGR1, VASN, DENND4A, ARPC2, COL12A1, PSMD5, UXS1, EEF1E1, RAP2B, CPT1A, REL, CPSF1, LIMS2, ZC3H4, CHKA, IKBIP, ITPRIP, DYNLRB1, THSD4, HNRNPA3, CPSF6, COL2A1, TRIM2, HSPB7, ZC3H13, GOSR1, ANXA1, SSBP3, SRC, ALKBH3, ISLR, SNTB2, PIGT, VAT1, KDM3B, HNRNPDL, UBTD2, MAN1A2, TRIM55, MPP1, KIF7, ATP2B1, CNN3, NCOA5, CNOT6L, RBM7, CDC50A, ADGRA1, UBTF, MLF1, CSK, ALG6, SMARCA5, THBS1, SEC61G, ITGB6, MTREX, ZNF326, CCNY, UPF1, CACHD1, MAGI2, IQGAP3, YIPF3, NR2F2, MATR3, MYPN, SEH1L, POR, DECR2, SSR3, CAMKK1, STOM, INTS10, CLSPN, HSPA13, HPCAL1, BCCIP, NUP58, ATP11B, CASP8, C1QTNF6, NOA1, NFKBIA, TOE1, SMYD4, TUBB2B, ME3, JPH3, AMFR, DYNC1I2, TRAPPC12, HPS1, PLRG1, MAP4K5, B3GALT6, FMO3, NPM3, TBC1D8B, TRAPPC2, CRP, CLTC, FUBP1, DOCK2, TRABD, ATP13A1, GNG7, ATP6V1D, NUP62, MYO18B, AP3M2, TLN1, CERCAM, SNX21, STAM2, RAB8B, CLU, OAT, SRSF6, KIF26B, RAI14, PDCD11, SEC11C, RP2, ADGRL2, MED13, MPZL1, ECE1, USO1, GNPDA2, RALYL, PDE3A, PKN2, STON1, TMEM38A, MMP15, ANKRD10, GLMP, XRCC6, BLOC1S1, TMOD1, EDEM3, SNX5, CPNE1, PRP4K, LSS, CHERP, FN1, WWOX, RAB5B, GPKOW, RUNX1T1, NEDD4L, FILIP1, ALPK3, INTS1, TJP1, CYBRD1, PIK3R4, HOMER2, STRN, KLC2, MYH9, PI15, CADM3, HM13, LRRC59, PIGK, CR1, TMED5, LLGL2, NCAM1, PDLIM1, RAB8A, TXNDC16, GNAI1, KANK3, ERLIN1, MEAK7, VSIG10L, CCL26, PIK3R1, YIPF5, SIPA1L1, QSOX1, RELA, RBM27, CHID1, RPS12, TRIP11, WDR36, MMGT1, BST1, PABPC4, USP28, STAM, MYL2, ORMDL2, NUP98, KIF3B, ARPC3, RBM6, DCLK2, C8G, POLR2B, ARF6, NCSTN, TAP2, OLFML3, TOR1B, EXOC1, RTKN, RPS14, MPRIP, NELFB, TRAPPC10, PRSS23, CTNND1, ACSL3, TPD52L2, SCARB1, CAND2, CRELD2, RILP, NUCLEOLIN, USP13, IMP3, RBM24, HTRA1, TMEM119, RAB33B, VMO1, DOCK1, GNG11, TPM1, CCZ1, SLC8A1, NID2, DNAJC25, TP53I3, LPP, PICALM, GTF2A2, RAB11B, TM9SF4, TAOK3, ABCC3, EOGT, COX7A2L, IGFBP4, ARFGEF1, ITFG1, GFPT2, ZFHX3, RABEP1, ERLIN2, LYRM4, SULT1E1, KIF13A, GALNT11, NENF, SAMD3, AAR2, ADCY9, PI4KB, LZTFL1, FNBP1L, PPIC, ADAM10, MGST1, MSN, PTPN1, VPS33A, WDR70, FKBP4, FUCA1, FASN, EXOSC1, CASKIN1, CDC42BPA, FBLN2, C12orf57, PTP4A2, VIM, CNP, BMP2K, IGFBP7, MAP3K3, CASP9, POP1, XRN2, NDRG1, GOLM2, SUGCT, PRRC2B, EFNB1, PARP1, LSM6, MAPKAPK3, RPN2, BORCS7, MYL6, RAB15, FLI1, C22orf39, C1GALT1C1, PRPF18, FHOD1, CLUH, WDR3, ARHGAP35, MTSS2, RAB5A, MLIP, COMMD1, FHL1, SEC31A, DCN, ADCY6, CLP1, RCC2, CALD1, STAT6, P2RX4, PDLIM3, ZMIZ1, RNPEP, MTUS1, CDC42, PRCP, TXNDC5, PLD1, MATN2, DDR2, PDLIM4, SPARC, EPHB3, RCN2, VPS8, SF3B6, PPM1G, CCDC80, DCAF1, RBM14, SF3B4, MYH15, SF3A3, TCF25, RMDN3, IFNGR1, ARHGDIB, RAB11A, APRT, PURA, PLXND1, LIN37, HSPB8, XXYLT1, COL28A1, CRTAP, TGFBR3, LDB2, CTSZ, EFR3A, ILKAP, FEM1A, C8B, SCRN1, RBMX, CTSC, NOB1, AGAP3, RMDN2, COPB1, PRPF40A, MED9, HSPB1, FKBP7, QTRT2, MTR, KERA, PARPBP, SNX1, TRAF6, ACSS3, PCYOX1L, ADPRHL1, BOP1, FAM8A1, VAV2, TRIM65, SBNO1, PRKAR2B, COL1A2, CGGBP1, CTTNBP2NL, GNAL, ARHGAP6

Column: mmc2.xlsx-Table2_module_dataframe_gene-Unnamed_1
Genes (176): KRT10, BRD9, UBE2Z, MTHFR, CYGB, CCDC127, SNX14, OXSM, KCNJ11, GRB10, TTC13, DHRSX, TCF12, NUP35, HDGFL3, UTP6, CDT1, IFT25, DENND4C, FABP7, DPP7, HYOU1, CREB5, YIPF3, HOOK3, F13B, ANKRD46, RPS20, ENAH, DCT, TRIM35, YTHDC1, RPAP2, IFT56, DEAF1, PVALB, CCT7, AKAP13, PLSCR1, TUBB3, BRD1, CPD, ENPEP, ENTPD2, CKMT2, CD38, SEC23IP, MTA2, GLMP, PFKFB4, SCRN3, ERAP1, TUSC1, PALM2AKAP2, DPEP2, VWF, SULT1C4, CALCOCO2, HSPG2, MAB21L2, CELF1, GPD1L, SP3, FGFRL1, NAPRT, APOD, BTF3, MYDGF, MAD1L1, FOXP1, CEP131, TM9SF4, NUP50, LUC7L3, CXADR, TRAF2, NUP205, LIPT2, AHDC1, PCNP, ACAP2, MIDEAS, RALGAPB, UBR3, HSD17B4, GGH, CCDC174, OPCML, RAVER2, APAF1, SMPX, TIPRL, PDLIM7, SLC4A11, BTK, CHAF1B, GOLM1, COCH, ING5, REEP3, FHL3, GM2A, KIN, CAMK2B, SCAMP2, NCLN, RABL6, GARRE1, TRIM28, ISCU, PCBD2, PCMTD1, CD109, UMAD1, TNFRSF6B, CA5A, QTGAL, GNB4, THUMPD1, RPL30, HAUS3, MAN2A2, CRISPLD2, PARN, DAZAP1, SUB1, RXRA, B3GLCT, PLOD1, TPR, RAC3, UNK, TNS2, UBASH3B, RRP1B, PARP16, COMP, HSPB9, CDC37L1, MRPS5, CCN2, LRG1, ITPRIPL2, ARID3A, CS, PIP4P2, DDHD1, TRAF3, RAB28, ELF1, NIF3L1, EXOSC6, DCAF11, DPF2, WDSUB1, USP7, CTSA, FBXL8, MED14, PPP2R5E, EFHD2, NSUN5, MAP2K2, RYR2, TMX4, UBE2B, TIMM13, TAF8, FNBP1, MAP3K3, TYRP1, BCR, DCLK2, VPS13A, PFDN4, PDLIM4

Column: mmc2.xlsx-Table2_module_dataframe_gene-Unnamed_5
Genes (127): SESN3, WWP1, HDAC4, HSPA4, RANBP1, DYNLT1, COPB1, CYP2D6, ITGB3, ARPC5L, MYL1, ACY1, DENND5A, EYA4, NMRK1, BBX, SRR, HPS6, DNAJC27, MRPL20, ITGA3, CMC2, PIGS, PFN2, CIAO2B, VPS37B, GTPBP2, MMP15, DMGDH, PLEKHG4, CHMP4B, CPNE2, ARHGEF4, ACTL6A, GORAB, POMP, LGALS2, NHSL1, BACH1, ZNF362, GNB5, EGLN1, XYLB, WDR44, CR1, ROR2, TOR4A, SPINT1, HSPB3, CPN1, TIAL1, IMPA2, MICOS10, FOXRED1, ZER1, ANP32B, HSPA12A, PSMC5, ARMC8, KRT6A, RPUSD2, LPXN, RBBP4, FRMD6, CPSF3, ADAP1, TOMM20, CPLX2, MTIF2, SEC63, BRD7, RHBDF1, CDC42EP1, KALRN, NFATC3, RRAGC, TPCN2, IFT88, EBF3, CWF19L2, PAIP2, DCAF8, RFC5, TCOF1, APOO, HPGD, U2AF1, COBL, SHMT1, TLE3, HTT, GALR1, IDNK, ATP6V1B2, MRPL45, IMMT, TTC1, GAMT, AAMP, ZNF830, BRMS1L, OGA, LYRM4, SLC30A7, CD48, PDCD11, AMY1A, NAA30, DMAP1, SAMD11, COL2A1, AIFM2, AKAP9, COL4A6, ARAP3, SMAD1, PINLYP, ENTPD5, SNW1, ARL1, PPP2R5D, MYOF, RBPMS2, TM6SF1, SETD1B, MYL12A, DESI1

Column: mmc2.xlsx-Table2_module_dataframe_gene-hubs_protein
Genes (9): BRAP, CAPG, RPL39, CHADL, TIMM21, BTN1A1, RPS2, NRBF2, CHP1

Column: mmc2.xlsx-Table2_module_dataframe_gene-Unnamed_9
Genes (9): UBXN7, POLD2, NBN, SLC39A10, PDHB, CASP9, ITGA9, ATP2C1, KAT8
